Gene lists read by software from the paper's tables and supplementary files (Rummagene). Names were converted to human gene symbols, whatever the organism studied; row order is not kept.

Genes (27): AACS, ABCG2, APEH, APOC3, BCHE, C3, CYP2E1, ECH1, FASN, GDE1, HP, HSPA5, ITIH3, ITIH4, MMD, MYO1C, PYGL, RAB29, RPL23A, RPP30, SAA1, SEC14L2, THRSP, TMED10, TMEM214, TTC36, VTN
Column: ADVS-13-e02034-s001.xlsx-Table_S1-Table_S1_Hub_proteins_in_the_liver_of_determined_by_differential_protein_analysis_and_WGCNA_for_control_and_surgery_mice

Genes (46): AFM, ALB, ALDOA, APCS, APOA4, APOB, APOC2, ARPC4, C3, CELA2A, CPB2, CTSA, ECM1, F10, FAT4, FGA, FGB, FGG, GRN, GSR, HP, IGFBP2, IL1RAP, ITIH4, LIPC, LONP1, MASP1, ORM2, PF4, PKM, PLTP, PLXDC2, PRG4, PYGM, RBP4, SAA1, SERPINA6, SERPIND1, SERPINF2, SLC12A7, TCN2, TGFBI, TRIM33, TTN, TTR, VWF
Column: ADVS-13-e02034-s001.xlsx-Table_S2-Table_S2_Hub_proteins_in_the_plasma_of_determined_by_differential_protein_analysis_and_WGCNA_for_control_and_surgery_mice

Genes (126): A1BG, AFM, AFP, AGT, AHSG, ALB, AMBP, ANG, ANGPTL3, ANGPTL6, ANGPTL8, APCS, APOA1, APOA2, APOA5, APOC1, APOC2, APOC3, APOC4, APOF, APOH, APOM, ASGR1, BCHE, C1S, C2, C3, C4BPA, C4BPB, C5, C6, C8A, C8B, C8G, C9, CCL16, CFB, CFH, CFHR1, CFHR2, CFHR3, CFHR4, CFHR5, CFI, COLEC10, CP, CPB2, CPN1, CPN2, CRP, CXCL2, EPO, F11, F12, F13B, F2, F7, F9, FCN2, FETUB, FGA, FGB, FGF21, FGG, FGL1, GC, GDF2, GPLD1, HABP2, HAMP, HGFAC, HP, HPR, HPX, HRG, IGFALS, IGFBP1, IL1RAP, IL27, INHBC, INHBE, ITIH1, ITIH2, ITIH3, ITIH4, KLKB1, KNG1, LBP, LEAP2, LECT2, LIPC, LPA, LRG1, MASP2, MBL2, MST1, OIT3, ORM1, ORM2, PCSK9, PGLYRP2, PLG, PLGLB2, PON1, PON3, PROC, PROZ, PZP, RBP4, RNASE4, SAA1, SAA2, SAA4, SERPINA1, SERPINA10, SERPINA11, SERPINA4, SERPINA6, SERPINA7, SERPINC1, SERPIND1, SERPINF2, SHBG, SPP2, THPO, VTN
Column: ADVS-13-e02034-s001.xlsx-Table_S3-Unnamed_1

Paper: PMC12786287
